Paper: PMC11167707 (part 3 of 5)
Source: Rummagene, which extracts columns of genes from supplementary tables. Genes are given as human symbols even where the study used another organism, and not in the table's order.

Column: JCMM-28-e18392-s006.xlsx-corr_lnc_with_mRNA_dow_R_0_8-LINC01106
Genes (203): ABCG4, ABCG8, AGBL1, AKAIN1, AKAP5, ALOXE3, ANKRD30B, ANKRD34C, ARHGAP44, ATOH7, ATP2B3, ATP8A2, B3GNT4, BHLHA9, C1QL3, C4orf50, CA7, CACNA1B, CACNA1I, CACNG3, CALHM1, CALY, CAMK1D, CAMK1G, CAMKK2, CARMIL2, CCDC85A, CCKBR, CDH9, CHD5, CHRM1, CHRNA2, CIDEA, CLEC2L, CNGB1, CNNM1, CPEB3, CPNE9, CREB3L3, CREG2, CRHR2, CYP4X1, CYP4Z1, DDN, DLGAP2, DNAJC5G, DRD1, DRD5, EIF4E1B, EMX1, EPHA6, EPHA8, FADS6, FAM153A, FBXO40, FRMPD4, FSTL4, FSTL5, GABRA5, GABRA6, GABRB2, GALNTL6, GFOD1, GLP2R, GLT1D1, GNG13, GNG3, GOT1, GPR21, GPR22, GPR26, GPR52, GPR6, GPR61, GPR78, GPR83, GRIN1, GRIN2B, GRIN3A, HCN1, HIPK4, HOOK1, HTR1A, HTR1E, HTR2C, HTR3B, HTR5A, IPCEF1, KCNA4, KCNAB2, KCNB2, KCNC2, KCNG3, KCNH5, KCNJ12, KCNK12, KCNS2, KCNT1, KCNV1, KIAA0513, KIF12, KLHL1, KLK5, KLK7, KRT222, LCN15, LOXHD1, LRRC7, LRTM2, MAL2, MAP7D2, MARCHF11, MAS1, MATK, MCHR2, MPP7, MPPED1, MSANTD1, MTUS2, NAPB, NCDN, NEFM, NEUROD6, NPBWR1, NPHS1, NPM2, NSF, NWD2, OPN4, OPRM1, PABPC1L2A, PABPC1L2B, PACSIN1, PNMA5, PNMA6F, PNMA8B, PNPLA5, PPP4R4, PRKCE, PRKCG, PRMT8, PROKR2, PRRT1, PTER, RASAL1, RASGRF2, RBFOX1, RBFOX3, RTN4RL1, RXFP1, RYR2, SAMD12, SDR16C5, SERTM1, SH2D5, SLC12A5, SLC22A10, SLC22A9, SLC26A8, SLC30A3, SLC35F3, SLC60A1, SLC6A17, SLC6A7, SLC7A4, SLC8A2, SMIM10L2B, SMIM43, SOHLH1, SOWAHB, SPATA31C1, SSTR1, SSTR3, SSTR4, STAR, STXBP1, STYK1, SULT4A1, SV2B, SYCE1, SYNGR1, SYT10, TBR1, TCERG1L, TESPA1, TMEM132D, TMEM215, TMEM272, TMEM275, TNNT2, TPH2, TRHDE, TRIM72, TRPC5, TRPV6, TUBA8, UNC13C, VIP, VWA5B2, VWA7, WNT10B, WSCD2, ZNF831

Column: JCMM-28-e18392-s006.xlsx-corr_lnc_with_mRNA_dow_R_0_8-LINC00320
Genes (5): CLCA4, ERMN, KLHL32, NKAIN2, TMEM144

Column: JCMM-28-e18392-s006.xlsx-corr_lnc_with_mRNA_dow_R_0_8-LINC01643
Genes (9): CALHM1, EXD1, FBXO40, KIF12, NPBWR1, SLC22A10, SLC22A9, SYT10, TPH2

Column: JCMM-28-e18392-s006.xlsx-corr_lnc_with_mRNA_dow_R_0_8-FAM201A
Genes (22): ADAP1, ANKRD18A, CAPN13, CARNS1, CES5A, CLCA4, CNTNAP4, DBNDD2, GJC2, GPR62, JAKMIP3, LDB3, LGI3, NKAIN2, PEX5L, RAB40B, SEC14L5, SH3GL3, SLC5A11, TAFA4, TMEM151A, TMEM235

Column: JCMM-28-e18392-s006.xlsx-corr_lnc_with_mRNA_dow_R_0_8-LINC01877
Genes (14): CAPN13, CLCA4, DBNDD2, ERLN, FXYD4, GPR62, HPN, LDB3, OPALIN, RAB40B, SEC14L5, TAFA4, TMEM125, TMEM235

Column: JCMM-28-e18392-s006.xlsx-corr_lnc_with_mRNA_dow_R_0_8-TUNAR
Genes (102): AMER3, ATP2B3, ATP8A2, C1QL3, C4orf50, CA7, CACNA1B, CACNG2, CACNG3, CALY, CARMIL2, CBLN2, CCKBR, CDH9, CELF4, CHD5, CHRM1, CKMT1A, CLEC2L, CNNM1, CPLX2, CREG2, CYP4X1, DLGAP2, EIF4E1B, EMX1, FAM163B, FSTL4, GABRA1, GABRA5, GABRB2, GABRG2, GPR26, GPR83, GRIN1, HCN1, HPCA, HRH3, HTR1E, HTR3B, HTR5A, HTR6, IQSEC3, KCNB2, KCNC2, KCNS2, KCNT1, KCNV1, KRT222, LRTM2, MAL2, MCHR2, MPPED1, MYT1L, NAPB, NEURL1, NPM2, NWD2, PABPC1L2B, PACSIN1, PCP4L1, PHF24, PNMA5, PNMA6F, PRMT8, PTPN5, RAB3A, RAB3C, RBFOX1, RBFOX3, RGS7, RIMBP2, RXFP1, RYR2, SLC12A5, SLC32A1, SLC35F3, SLC6A17, SLC6A7, SLC8A2, SNAP25, SOHLH1, SST, SSTR3, STXBP1, SULT4A1, SVOP, SYN1, SYN2, SYNPR, SYT1, SYT13, SYT5, TAFA2, TCERG1L, TMEM130, TMEM132D, TRHDE, UNC13C, VWA5B2, WNT10B, WSCD2

Column: JCMM-28-e18392-s006.xlsx-corr_lnc_with_mRNA_dow_R_0_8-LINC00390
Genes (32): ANKRD30B, ANKRD34C, ATOH7, BHLHA9, CALHM1, CNGB1, DRD5, EIF4E1B, FADS6, FBXO40, GABRA6, GALNTL6, GPR52, HIPK4, HTR1E, HTR3B, KCNG3, KIF12, MCHR2, NPBWR1, OPRM1, PNPLA5, SLC22A10, SLC22A9, SOWAHB, SSTR4, SYCE1, SYT10, TMEM275, TPH2, TRPC5, TUBA8

Column: JCMM-28-e18392-s006.xlsx-corr_lnc_with_mRNA_dow_R_0_8-LINC02389
Genes (8): CALHM1, DNAJC5G, EIF4E1B, HTR1E, KRT222, KRT31, MCHR2, OPRM1

Column: JCMM-28-e18392-s006.xlsx-corr_lnc_with_mRNA_dow_R_0_8-RFPL1S
Genes (92): AK5, ARHGAP44, ATP2B3, ATP8A2, C1QL3, C4orf50, CABP1, CACNA1B, CACNG2, CACNG3, CALY, CARMIL2, CDH9, CELF4, CHD5, CHGA, CHRM1, CHRNA2, CKMT1A, CNNM1, CPLX2, CREG2, DDN, DLGAP2, EIF4E1B, EMX1, FADS6, GABRA1, GABRA5, GLT1D1, GPR22, GPR83, GRIN1, HCN1, HIPK4, HRH3, HTR1E, HTR3B, HTR5A, IQSEC3, KCNC2, KCNK12, KCNS2, KCNV1, KLK7, KRT222, LRRC7, MAL2, MCHR2, MPPED1, MTUS2, MYT1L, NAPB, NEFH, NRIP3, OPRM1, PABPC1L2B, PACSIN1, PNMA5, PNMA6F, PRMT8, PTER, RASAL1, RBFOX1, RBFOX3, RTN4RL1, RXFP1, RYR2, SLC12A5, SLC35F3, SLC6A17, SLC6A7, SLC8A2, SMIM43, SNCA, SOHLH1, SSTR3, STYK1, SULT4A1, SVOP, SYN1, SYN2, SYNPR, TBR1, TCERG1L, TESPA1, TMEM132D, TRHDE, UNC13C, VIP, WNT10B, WSCD2

Column: JCMM-28-e18392-s006.xlsx-corr_lnc_with_mRNA_dow_R_0_8-LINC01792
Genes (15): CAPN13, CLCA4, DBNDD2, ERLN, FXYD4, GPR62, HPN, LDB3, MAL, OPALIN, SEC14L5, SLC5A11, TAFA4, TMEM125, TMEM235

Column: JCMM-28-e18392-s006.xlsx-corr_lnc_with_mRNA_dow_R_0_8-AC125616_1
Genes (181): ABCG8, AKAIN1, ALOXE3, ANKRD30B, ANKRD34C, ARHGAP44, ATOH7, ATP2B3, B3GNT4, BHLHA9, C1QL3, C4orf50, CA7, CACNA1B, CACNG3, CALHM1, CALY, CAMKK1, CARMIL2, CARTPT, CBLN2, CCKBR, CCSER1, CDH9, CHRM1, CHRNA2, CIDEA, CKMT1A, CLEC2L, CNGB1, CNNM1, CPEB3, CPNE9, CREB3L3, CREG2, CRHR2, CTXN2, CYP4X1, DDN, DLGAP2, DNAJC5G, DRD1, DRD5, EIF4E1B, EMX1, EPHA8, FADS6, FAM153A, FBXO40, FRMPD4, FSTL4, GABRA6, GABRB2, GALNTL5, GALNTL6, GLP2R, GNG13, GNG3, GOT1, GPR21, GPR22, GPR26, GPR52, GPR6, GPR61, GPR78, GPR83, HBQ1, HCN1, HIPK4, HRH3, HTR1A, HTR1E, HTR2C, HTR3B, HTR5A, KCNB2, KCNC2, KCNG3, KCNH5, KCNS2, KCNV1, KIAA0513, KIF12, KLHL1, KLK5, KLK7, KRT222, KRT31, LCN15, LRTM2, MAL2, MARCHF11, MAS1, MATK, MCHR2, MICU3, MPP7, MPPED1, MTUS2, MYADML2, NAPB, NCDN, NEUROD6, NPBWR1, NPM2, NSF, NWD2, OLFM3, OPRM1, PABPC1L2A, PABPC1L2B, PACSIN1, PHYHIP, PNMA5, PNMA6F, PNPLA5, PPP3CB, PPP3R1, PPP4R4, PRKCG, PRMT8, PROKR2, PRRT1, PRSS3, PTER, PYDC1, RAB3A, RASAL1, RBFOX3, RFPL2, RTN4RL1, RXFP1, RYR2, SDR16C5, SH2D5, SLC12A5, SLC22A10, SLC22A9, SLC26A8, SLC30A3, SLC35F3, SLC38A8, SLC60A1, SLC6A7, SLC7A4, SMIM10L2B, SMIM43, SMPX, SNCA, SNCG, SOHLH1, SOWAHB, SPATA31C1, SSTR1, SSTR3, SSTR4, STAR, STYK1, SYCE1, SYT10, TAFA2, TBR1, TCERG1L, TESPA1, TMEM132D, TMEM215, TMEM275, TNNT2, TPH2, TRHDE, TRIM72, TRPV6, TUBA8, UNC13C, VIP, VWA5B2, VWA7, WNT10B, WSCD2, ZNF831

Column: JCMM-28-e18392-s006.xlsx-corr_lnc_with_mRNA_dow_R_0_8-AC066612_1
Genes (29): ABCG8, ANKRD34C, BHLHA9, CALHM1, CNGB1, CPNE9, EIF4E1B, FADS6, FBXO40, GALNTL6, GPR6, HIPK4, HTR1E, HTR3B, KIF12, KRT222, MCHR2, NPBWR1, NWD2, OPRM1, PNMA6F, SLC22A9, SLC26A8, SOWAHB, SSTR4, STYK1, SYCE1, SYT10, TPH2

Column: JCMM-28-e18392-s006.xlsx-corr_lnc_with_mRNA_dow_R_0_8-AC079154_1
Genes (32): ABCG8, ANKRD30B, ANKRD34C, CALHM1, CDH9, DRD5, EIF4E1B, EPHA8, FADS6, FBXO40, GPR52, GPR6, HIPK4, HTR1E, HTR2C, HTR3B, HTR6, KCNB2, KIF12, KRT31, MCHR2, NEUROD6, NPBWR1, OPRM1, PNMA5, PNMA6F, PROKR2, SLC22A9, SOWAHB, SYCE1, SYT10, TRIM72

Column: JCMM-28-e18392-s006.xlsx-corr_lnc_with_mRNA_dow_R_0_8-PART1
Genes (80): ANKRD30B, ANKRD34C, ARHGAP44, C1QL3, CA7, CACNA1B, CACNG3, CALHM1, CALY, CAMK1G, CARMIL2, CCKBR, CDH9, CHRNA2, CIDEA, CLEC2L, CPNE9, CYP4X1, DLGAP2, DRD5, EIF4E1B, EMX1, FADS6, FRMPD4, GABRA5, GALNTL6, GPR22, GPR26, GPR83, HCN1, HIPK4, HTR1E, HTR2C, HTR3B, HTR5A, KCNC2, KCNS2, KCNV1, KIF12, KLK7, KRT222, LCN15, MAL2, MARCHF11, MAS1, MCHR2, MPP7, MPPED1, MTUS2, NAPB, NWD2, OPRM1, PABPC1L2A, PABPC1L2B, PNMA6F, PNPLA5, PRMT8, PROKR2, PTER, RTN4RL1, RXFP1, RYR2, SLC12A5, SLC6A17, SLC6A7, SMIM43, SOHLH1, SOWAHB, SSTR3, STYK1, SULT4A1, SYCE1, TBR1, TCERG1L, TESPA1, TMEM132D, TRHDE, UNC13C, VIP, WNT10B

Column: JCMM-28-e18392-s006.xlsx-corr_lnc_with_mRNA_dow_R_0_8-LINC01608
Genes (30): ADAP1, CAPN13, CARNS1, CD22, CES5A, CLCA4, CNTNAP4, DBNDD2, ERLN, ERMN, FFAR1, FXYD4, GJC2, GPR62, HPN, LDB3, MAL, NKAIN2, OPALIN, QDPR, RAB40B, SEC14L5, SEPTIN4, SH3GL3, SLC5A11, SPOCK3, TAFA4, TMEM125, TMEM235, TMEM278

Column: JCMM-28-e18392-s006.xlsx-corr_lnc_with_mRNA_dow_R_0_8-ATXN8OS
Genes (21): AKAIN1, BHLHA9, CALHM1, CDH9, EIF4E1B, FADS6, GPR6, GPR78, HTR1E, KIF12, KLHL1, KRT222, MARCHF11, MCHR2, NEUROD6, OPRM1, PNMA6F, PROKR2, SYCE1, TPH2, VIP

Column: JCMM-28-e18392-s006.xlsx-corr_lnc_with_mRNA_dow_R_0_8-AC087457_1
Genes (76): AGBL1, ANKRD30B, ANKRD34C, ATOH7, BHLHA9, C1QL3, C4orf50, CALHM1, CCSER1, CDH9, CNGB1, CPNE9, DNAJC5G, DRD5, EIF4E1B, EMX1, EPHA8, FADS6, FBXO40, GABRA6, GALNTL6, GLP2R, GPR149, GPR52, GPR6, GPR61, GPR78, GPR83, HIPK4, HTR1E, HTR2C, HTR3B, HTR5A, KCNB2, KCNG3, KCNS2, KIF12, KLHL1, KLK5, KLK7, KRT222, LCN15, MAS1, MCHR2, NEUROD6, NPBWR1, NPHS1, NWD2, OPRM1, PABPC1L2A, PABPC1L2B, PNMA5, PNMA6F, PNPLA5, PROKR2, RXFP1, SLC22A10, SLC22A9, SLC26A8, SLC7A4, SMIM10L2B, SOWAHB, SPATA31C1, SSTR3, SSTR4, STYK1, SYCE1, SYT10, TCERG1L, TMEM275, TPH2, TRHDE, TRIM72, TUBA8, VIP, WNT10B

Column: JCMM-28-e18392-s006.xlsx-corr_lnc_with_mRNA_dow_R_0_8-AL117329_1
Genes (5): CDH12, GABRG3, GRM4, NEFM, RSPO3

Column: JCMM-28-e18392-s006.xlsx-corr_lnc_with_mRNA_dow_R_0_8-AP001972_3
Genes (48): ANKRD30B, ANKRD34C, CALHM1, CARMIL2, CNGB1, CPNE9, CREB3L3, DRD5, EIF4E1B, EPHA8, FADS6, FAM153A, FBXO40, GALNTL6, GLT1D1, GPR52, GPR6, HIPK4, HTR1E, HTR2C, HTR3B, IL12RB2, KCNAB2, KIF12, KRT222, LCN15, MCHR2, MTUS2, NWD2, OPRM1, PABPC1L2B, PNMA5, PNMA6F, PROKR2, PTER, RASGRF2, RXFP1, SLC22A9, SLC26A8, SLC6A7, SOHLH1, SSTR3, SSTR4, STYK1, SYCE1, TCERG1L, TESPA1, ZNF831

Column: JCMM-28-e18392-s006.xlsx-corr_lnc_with_mRNA_dow_R_0_8-LINC01168
Genes (12): AGBL1, ANKRD63, CRYGN, GALNTL6, GLP2R, GPR52, LOXHD1, PNPLA5, SPATA31C1, SSTR3, TMEM275, TUBA8

Column: JCMM-28-e18392-s006.xlsx-corr_lnc_with_mRNA_dow_R_0_8-LINC01821
Genes (95): ABCG8, AGBL1, AKAIN1, ANKRD30B, ANKRD34C, ATOH7, BHLHA9, C17orf107, CALHM1, CCSER1, CDH9, CHRNA2, CIDEA, CLDN16, CNGB1, CPNE9, CREB3L3, CYP4X1, DNAJC5G, DRD5, EIF4E1B, EPHA6, EPHA8, EXD1, FADS6, FBXO40, GABRA6, GALNTL6, GLP2R, GNG13, GNG3, GPR149, GPR21, GPR52, GPR6, GPR78, GPR83, HIPK4, HTR1A, HTR1E, HTR2C, HTR3B, HTR5A, KCNB2, KCNG3, KIF12, KLHL1, KLK5, KLK7, KRT222, KRT31, LCN15, MARCHF11, MAS1, MCHR2, MS4A8, MTUS2, NEUROD6, NPBWR1, NPHS1, NSF, NWD2, OPRM1, PABPC1L2A, PABPC1L2B, PNMA5, PNMA6F, PPP3R1, PROKR2, PYDC1, RFPL2, RXFP1, SLC22A10, SLC22A9, SLC26A8, SLC7A4, SOWAHB, SPMIP5, SSTR3, SSTR4, STAR, STYK1, SYCE1, SYT10, TCERG1L, TESPA1, TMEM275, TNNT2, TPH2, TRHDE, TRIM72, TUBA8, VIP, WNT10B, ZNF831

Column: JCMM-28-e18392-s006.xlsx-corr_lnc_with_mRNA_dow_R_0_8-LINC02248
Genes (6): AGBL1, CRYGN, GLP2R, LOXHD1, PNPLA5, TMEM275

Column: JCMM-28-e18392-s006.xlsx-corr_lnc_with_mRNA_dow_R_0_8-LINC01331
Genes (30): ANKRD30B, ANKRD34C, BHLHA9, CALHM1, CNGB1, DNAJC5G, EIF4E1B, FADS6, FBXO40, GABRA6, GPR149, GPR52, GPR6, GPR78, HIPK4, HTR1E, HTR3B, KCNG3, KIF12, KLK5, MCHR2, NPBWR1, OPRM1, SLC22A10, SLC22A9, SOWAHB, STYK1, SYCE1, SYT10, TPH2

Column: JCMM-28-e18392-s006.xlsx-corr_lnc_with_mRNA_dow_R_0_8-LINC01166
Genes (151): ABCG8, AGBL1, AKAIN1, ANKRD30B, ANKRD34C, ATOH7, ATP2B3, B3GNT4, BHLHA9, C1QL3, C4orf50, CA7, CACNG3, CALHM1, CAMKK2, CARMIL2, CCDC85A, CCKBR, CCSER1, CDH9, CHRNA2, CIDEA, CNGB1, CNNM1, CPEB3, CPNE9, CREB3L3, CTXN2, CYP4X1, CYP4Z1, DLGAP2, DNAJC5G, DRD1, DRD5, EIF4E1B, EMX1, EPHA6, EPHA8, EXD1, FADS6, FBXO40, FRMPD4, GABRA6, GALNTL6, GLP2R, GLS2, GNG13, GNG3, GPR149, GPR21, GPR22, GPR26, GPR52, GPR6, GPR61, GPR78, GPR83, GRIN3A, HCN1, HIPK4, HOOK1, HTR1A, HTR1E, HTR2C, HTR3B, HTR5A, KCNB2, KCNG3, KCNH5, KCNS2, KCNV1, KIAA0513, KIF12, KLHL1, KLK5, KLK7, KRT222, LCN15, MAL2, MARCHF11, MAS1, MATK, MCHR2, MPP7, MPPED1, MSANTD1, MTUS2, MYADML2, NAPB, NCDN, NEUROD6, NPBWR1, NPHS1, NSF, NWD2, OPRM1, PABPC1L2A, PABPC1L2B, PNMA5, PNMA6F, PNPLA5, PPP4R4, PRKCG, PROKR2, PRRT1, PYDC1, RTN4RL1, RXFP1, RXFP3, RYR2, SAMD12, SDR16C5, SERTM1, SH2D5, SLC12A5, SLC22A10, SLC22A9, SLC26A8, SLC60A1, SLC6A7, SLC7A4, SMIM10L2B, SMIM43, SOHLH1, SOWAHB, SPATA31C1, SPMIP5, SSTR3, SSTR4, STAR, STYK1, SYCE1, SYT10, TBR1, TCERG1L, TESPA1, TMEM132D, TMEM275, TNNT2, TPH2, TRHDE, TRIM72, TRPC5, TRPV6, TUBA8, VIP, VWA5B2, VWA7, WNT10B, WSCD2, ZNF831

Column: JCMM-28-e18392-s006.xlsx-corr_lnc_with_mRNA_dow_R_0_8-LINC02607
Genes (40): C1QL3, CALHM1, CARMIL2, CDH9, CNGB1, DRD5, EIF4E1B, FADS6, GALNTL6, GPR6, GPR83, HIPK4, HTR1E, HTR2C, HTR3B, HTR5A, KCNG3, KIF12, KLK7, KRT222, MCHR2, OPRM1, PABPC1L2A, PABPC1L2B, PNMA5, PNMA6F, PROKR2, PTER, PYDC1, RXFP1, SLC6A7, SLC7A4, SOWAHB, SSTR3, SSTR4, STYK1, TESPA1, TRHDE, WNT10B, ZNF831

Column: JCMM-28-e18392-s006.xlsx-corr_lnc_with_mRNA_dow_R_0_8-LINC01476
Genes (141): ABCG8, AGBL1, AKAIN1, ANKRD30B, ANKRD34C, ATOH7, ATP2B3, B3GNT4, BHLHA9, C17orf107, C1QL3, C4orf50, CA7, CALHM1, CARMIL2, CCDC85A, CCKBR, CCSER1, CDH9, CHRNA2, CIDEA, CLDN16, CNGB1, CPEB3, CPNE9, CREB3L3, CTXN2, CYP4X1, DLGAP2, DNAJC5G, DRD1, DRD5, EIF4E1B, EMX1, EPHA6, EPHA8, EXD1, FADS6, FBXO40, FRMPD4, GABRA6, GALNTL6, GLP2R, GLS2, GNG13, GNG3, GOT1, GPR149, GPR21, GPR22, GPR52, GPR6, GPR61, GPR78, GPR83, GRIN3A, HCN1, HIPK4, HTR1A, HTR1E, HTR2C, HTR3B, HTR5A, KCNA4, KCNB2, KCNG3, KCNH5, KCNS2, KCNV1, KIF12, KLHL1, KLK5, KLK7, KRT222, KRT31, LCN15, MAL2, MAPK9, MARCHF11, MAS1, MCHR2, MSANTD1, MTUS2, MYADML2, NAPB, NEUROD6, NPBWR1, NPHS1, NSF, NWD2, OPRM1, PABPC1L2A, PABPC1L2B, PNMA5, PNMA6F, PNPLA5, PPP3CB, PPP3R1, PPP4R4, PRKCG, PROKR2, PRRT1, PYDC1, RFPL2, RXFP1, RYR2, SDR16C5, SLC22A10, SLC22A9, SLC26A8, SLC38A8, SLC60A1, SLC6A7, SLC7A4, SMIM10L2B, SMIM43, SOHLH1, SOWAHB, SPATA31C1, SPMIP5, SSTR3, SSTR4, STAR, STYK1, SYCE1, SYT10, TAFA2, TCERG1L, TESPA1, TMEM132D, TMEM275, TNNT2, TPH2, TRHDE, TRIM72, TRPC5, TUBA8, VIP, VWA7, WNT10B, ZNF831

Column: JCMM-28-e18392-s006.xlsx-corr_lnc_with_mRNA_dow_R_0_8-LINC02217
Genes (125): ABCG8, AKAIN1, ANKRD30B, ANKRD34C, ATOH7, B3GNT4, BHLHA9, C1QL3, C4orf50, CA7, CACNG3, CALHM1, CARMIL2, CCKBR, CDH9, CHRNA2, CIDEA, CNGB1, CPNE9, CREB3L3, CRHR2, CYP4X1, DLGAP2, DNAJC5G, DRD1, DRD5, EIF4E1B, EMX1, EPHA8, FADS6, FBXO40, FSTL5, GABRA6, GALNTL5, GALNTL6, GLP2R, GNG13, GNG3, GOT1, GPR22, GPR52, GPR6, GPR61, GPR78, GPR83, HBQ1, HIPK4, HTR1A, HTR1E, HTR2C, HTR3B, HTR5A, KCNB2, KCNG3, KCNS2, KCNV1, KIF12, KLHL1, KLK5, KLK7, KRT222, LBHD2, LCN15, MAL2, MARCHF11, MAS1, MATK, MCHR2, MICU3, MPPED1, MTUS2, NAPB, NEUROD6, NPBWR1, NPHS1, NSF, NWD2, OPN4, OPRM1, PABPC1L2A, PABPC1L2B, PNMA5, PNMA6F, PNPLA5, PPP3CB, PPP3R1, PPP4R4, PRKCG, PROKR2, PTER, PYDC1, RFPL2, RTN4RL1, RXFP1, RYR2, SDR16C5, SLC22A9, SLC26A8, SLC6A7, SLC7A4, SMIM10L2B, SMIM43, SNCA, SOHLH1, SOWAHB, SPATA31C1, SSTR3, SSTR4, STAR, STYK1, SYCE1, SYT10, TBR1, TCERG1L, TESPA1, TMEM132D, TMEM275, TPH2, TRHDE, TRIM72, TRPV6, TUBA8, VIP, WNT10B, ZNF831

Column: JCMM-28-e18392-s006.xlsx-corr_lnc_with_mRNA_dow_R_0_8-AC120193_1
Genes (37): ANKRD34C, BHLHA9, CALHM1, CNGB1, DRD5, EIF4E1B, EXD1, FADS6, FBXO40, GABRA6, GALNTL6, GPR149, GPR21, GPR52, GPR6, GPR78, HIPK4, HTR1E, HTR2C, HTR3B, KCNG3, KIF12, KLHL1, MCHR2, NPBWR1, NWD2, OPRM1, PROKR2, SLC22A10, SLC22A9, SOWAHB, SSTR4, STYK1, SYCE1, SYT10, TPH2, ZNF831

Column: JCMM-28-e18392-s006.xlsx-corr_lnc_with_mRNA_dow_R_0_8-LINC01361
Genes (57): ANKRD34C, ARHGAP44, C1QL3, CA7, CACNG3, CALHM1, CAMK1G, CCKBR, CDH9, CLEC2L, CPNE9, DRD5, EMX1, GABRA5, GABRG3, GALNTL5, GALNTL6, GPR22, GPR26, GPR83, HCN1, HIPK4, HTR1E, HTR2C, HTR3B, HTR5A, KCNC2, KCNS2, KCNV1, KLHL1, KRT222, LCN15, MAL2, MARCHF11, MCHR2, MPP7, MPPED1, MTUS2, NWD2, PABPC1L2B, PTER, PYDC1, RTN4RL1, RXFP1, RYR2, SLC6A7, SMIM43, SMPX, SOWAHB, SSTR3, STYK1, TCERG1L, TMEM132D, TPH2, TRHDE, VIP, WNT10B

Column: JCMM-28-e18392-s006.xlsx-corr_lnc_with_mRNA_dow_R_0_8-LINC01721
Genes (57): AGBL1, ANKRD30B, ANKRD34C, ATOH7, BHLHA9, CALHM1, CNGB1, CPNE9, DNAJC5G, DRD5, EIF4E1B, EPHA8, FADS6, FBXO40, GABRA6, GALNTL6, GNG13, GPR149, GPR21, GPR52, GPR6, GPR78, HIPK4, HTR1E, HTR2C, HTR3B, KCNB2, KCNG3, KIF12, KLK5, KLK7, KRT222, MAS1, MCHR2, NEUROD6, NPBWR1, NWD2, OPRM1, PNMA5, PNMA6F, PROKR2, SLC22A10, SLC22A9, SLC26A8, SOWAHB, SPATA31C1, SSTR3, SSTR4, STYK1, SYCE1, SYT10, TMEM275, TPH2, TRHDE, TRIM72, TUBA8, VIP

Column: JCMM-28-e18392-s006.xlsx-corr_lnc_with_mRNA_dow_R_0_8-LINC01289
Genes (70): ABCG8, ANKRD30B, ANKRD34C, BHLHA9, CALHM1, CCSER1, CDH9, CHRNA2, CNGB1, CPNE9, CREB3L3, DNAJC5G, DRD5, EIF4E1B, EPHA6, EXD1, FADS6, FBXO40, GABRA6, GALNTL6, GLS2, GNG13, GPR149, GPR21, GPR52, GPR6, GPR78, HIPK4, HTR1A, HTR1E, HTR2C, HTR3B, KCNB2, KCNG3, KIF12, KLHL1, KLK5, KLK7, KRT222, MAS1, MCHR2, MTUS2, NEUROD6, NPBWR1, NPHS1, NWD2, OPRM1, PNMA5, PNMA6F, PROKR2, RXFP3, SLC22A10, SLC22A9, SLC26A8, SOWAHB, SPATA31C1, SPPL2C, SSTR3, SSTR4, STYK1, SYCE1, SYT10, TNNT2, TPH2, TRHDE, TRIM72, TRPC5, TUBA8, VIP, ZNF831

Column: JCMM-28-e18392-s006.xlsx-corr_lnc_with_mRNA_dow_R_0_8-LINC02196
Genes (42): ANKRD30B, ANKRD34C, BHLHA9, CALHM1, CNGB1, DRD5, EIF4E1B, FADS6, FBXO40, GABRA6, GALNTL6, GLP2R, GPR149, GPR21, GPR52, HIPK4, HTR1E, HTR2C, HTR3B, KCNG3, KIF12, KLHL1, KLK5, KLK7, KRT222, LOXHD1, MCHR2, NPBWR1, NWD2, OPRM1, PNPLA5, SLC22A10, SLC22A9, SOWAHB, SPATA31C1, SSTR3, SYCE1, SYT10, TCERG1L, TMEM275, TPH2, TUBA8

Column: JCMM-28-e18392-s006.xlsx-corr_lnc_with_mRNA_dow_R_0_8-LINC00343
Genes (71): AGBL1, ANKRD30B, ANKRD34C, ATOH7, BHLHA9, C1QL3, CA7, CALHM1, CDH9, CNGB1, CPNE9, CREB3L3, DNAJC5G, DRD5, EIF4E1B, EPHA8, FADS6, FBXO40, GABRA6, GALNTL6, GLP2R, GPR149, GPR21, GPR52, GPR6, GPR78, HIPK4, HTR1E, HTR2C, HTR3B, KCNG3, KIF12, KLHL1, KLK5, KLK7, KRT222, LCN15, LOXHD1, MAS1, MCHR2, NEUROD6, NPBWR1, NPHS1, NSF, NWD2, OPRM1, PNMA5, PNMA6F, PNPLA5, PROKR2, RHO, RXFP1, SLC22A10, SLC22A9, SLC26A8, SOWAHB, SPATA31C1, SSTR3, SSTR4, STYK1, SYCE1, SYT10, TCERG1L, TMEM272, TMEM275, TPH2, TRHDE, TRIM72, TUBA8, VIP, WNT10B

Column: JCMM-28-e18392-s006.xlsx-corr_lnc_with_mRNA_dow_R_0_8-LINC02882
Genes (6): CAPN13, FFAR1, FXYD4, TACR3, TAFA4, TMEM278

Column: JCMM-28-e18392-s006.xlsx-corr_lnc_with_mRNA_dow_R_0_8-LINC02346
Genes (103): ABCG8, AGBL1, ANKRD30B, ANKRD34C, ATOH7, B3GNT4, BHLHA9, C1QL3, C4orf50, CALHM1, CCSER1, CDH9, CIDEA, CNGB1, CPNE9, CREB3L3, CYP4X1, DLGAP2, DNAJC5G, DRD1, DRD5, EIF4E1B, EPHA6, EPHA8, EXD1, FADS6, FBXO40, GABRA6, GALNTL6, GLP2R, GNG13, GNG3, GPR149, GPR21, GPR52, GPR6, GPR61, GPR78, GPR83, HIPK4, HTR1A, HTR1E, HTR2C, HTR3B, HTR5A, KCNA4, KCNB2, KCNG3, KIF12, KLHL1, KLK5, KLK7, KRT222, KRT31, LCN15, MAPK9, MARCHF11, MAS1, MCHR2, MTUS2, NEUROD6, NPBWR1, NPHS1, NSF, NWD2, OPRM1, PABPC1L2A, PABPC1L2B, PNMA5, PNMA6F, PNPLA5, PRKCG, PROKR2, PYDC1, RXFP1, RYR2, SLC22A10, SLC22A9, SLC26A8, SLC6A7, SLC7A4, SMIM10L2B, SOHLH1, SOWAHB, SPMIP5, SSTR3, SSTR4, STYK1, SYCE1, SYT10, TCERG1L, TESPA1, TMEM132D, TMEM275, TNNT2, TPH2, TRHDE, TRIM72, TRPC5, TUBA8, VIP, WNT10B, ZNF831

Column: JCMM-28-e18392-s006.xlsx-corr_lnc_with_mRNA_dow_R_0_8-MIR3976HG
Genes (72): ABCG8, AKAIN1, ANKRD30B, ANKRD34C, BHLHA9, CA7, CALHM1, CDH9, CHRNA2, CIDEA, CNGB1, CPNE9, CREB3L3, CYP4Z1, DNAJC5G, DRD5, EIF4E1B, FADS6, FBXO40, GABRA6, GALNTL6, GNG13, GPR21, GPR52, GPR6, GPR78, GPR83, HIPK4, HTR1A, HTR1E, HTR2C, HTR3B, HTR5A, KCNG3, KCNS2, KIF12, KLK5, KLK7, KRT222, MAS1, MCHR2, MTUS2, NEUROD6, NPBWR1, NWD2, OPRM1, PABPC1L2A, PABPC1L2B, PNMA5, PNMA6F, PROKR2, RFPL2, SLC22A10, SLC22A9, SLC26A8, SLC6A7, SLC7A4, SOHLH1, SOWAHB, SSTR3, SSTR4, STYK1, SYCE1, SYT10, TCERG1L, TESPA1, TNNT2, TPH2, TRHDE, TRIM72, TUBA8, VIP

Column: JCMM-28-e18392-s006.xlsx-corr_lnc_with_mRNA_dow_R_0_8-LINC02263
Genes (26): ANKRD34C, CALHM1, CARMIL2, CHRNA2, DNAJC5G, EIF4E1B, EMX1, FADS6, GPR83, HIPK4, HTR1E, HTR3B, HTR5A, KCNS2, KRT222, MCHR2, OPRM1, SLC6A7, SOHLH1, SOWAHB, SSTR3, STYK1, TCERG1L, TESPA1, TRHDE, VIP

Column: JCMM-28-e18392-s006.xlsx-corr_lnc_with_mRNA_dow_R_0_8-AL021395_1
Genes (83): AMER3, ANKRD30B, ANKRD34C, ATP2B3, BHLHA9, C4orf50, CACNG3, CALHM1, CARMIL2, CDH9, CHRM1, CHRNA2, CIDEA, CNGB1, CNNM1, CPNE9, CREB3L3, CYP4X1, DLGAP2, DRD1, DRD5, EIF4E1B, EMX1, EPHA8, FADS6, FBXO40, GABRA6, GALNTL6, GNG13, GPR52, GPR6, GPR83, HIPK4, HRH3, HTR1A, HTR1E, HTR2C, HTR3B, HTR5A, KCNS2, KIF12, KLK5, KLK7, KRT222, LCN15, MAS1, MCHR2, MTUS2, NAPB, NEUROD6, NPM2, NWD2, OPRM1, PABPC1L2A, PABPC1L2B, PNMA5, PNMA6F, PRMT8, PROKR2, RXFP1, RYR2, SLC12A5, SLC22A9, SLC26A8, SLC60A1, SLC6A7, SLC7A4, SMIM10L2B, SOHLH1, SOWAHB, SSTR3, SSTR4, STYK1, SVOP, SYCE1, TAFA2, TBR1, TCERG1L, TMEM132D, TRHDE, VIP, WNT10B, WSCD2

Column: JCMM-28-e18392-s006.xlsx-corr_lnc_with_mRNA_dow_R_0_8-LINC02359
Genes (47): ABCG8, ANKRD30B, ANKRD34C, BHLHA9, CALHM1, CDH9, CNGB1, CREB3L3, DNAJC5G, DRD5, EIF4E1B, FADS6, FBXO40, GABRA6, GPR21, GPR6, GPR83, HIPK4, HTR1E, HTR3B, HTR5A, KCNG3, KIF12, KLK5, KRT222, MCHR2, NPBWR1, NWD2, OPRM1, PABPC1L2A, PABPC1L2B, PNMA5, PNMA6F, SLC22A10, SLC22A9, SLC26A8, SOWAHB, SPMAP2, SSTR3, SSTR4, STYK1, SYCE1, SYT10, TCERG1L, TNNT2, TPH2, TRHDE

Column: JCMM-28-e18392-s006.xlsx-corr_lnc_with_mRNA_dow_R_0_8-LINC01378
Genes (113): ABCG8, AKAIN1, ALOXE3, ANKRD30B, ANKRD34C, ATOH7, ATP2B3, BHLHA9, C1QL3, C4orf50, CA7, CALHM1, CAMKK2, CCDC85A, CCSER1, CDH9, CHRNA2, CIDEA, CNGB1, CPNE9, CREB3L3, CRHR2, CYP4X1, CYP4Z1, DLGAP2, DNAJC5G, DRD1, DRD5, EIF4E1B, EMX1, EPHA6, EPHA8, FADS6, FBXO40, FRMPD4, GABRA6, GALNTL6, GLP2R, GNG13, GNG3, GPR21, GPR52, GPR6, GPR61, GPR78, GPR83, GRIN3A, HCN1, HIPK4, HTR1A, HTR1E, HTR2C, HTR3B, HTR5A, KCNB2, KCNG3, KCNH5, KCNS2, KIF12, KLHL1, KLK5, KLK7, KRT222, KRT31, LCN15, MARCHF11, MAS1, MCHR2, MTUS2, NEUROD6, NPBWR1, NSF, NWD2, OPRM1, PABPC1L2A, PABPC1L2B, PNMA5, PNMA6F, PNPLA5, PROKR2, RFPL2, RXFP1, RYR2, SLC22A10, SLC22A9, SLC26A8, SLC6A7, SLC7A4, SMIM10L2B, SOHLH1, SOWAHB, SPATA31C1, SSTR3, SSTR4, STAR, STYK1, SYCE1, SYT10, TCERG1L, TESPA1, TMEM132D, TMEM215, TMEM275, TNNT2, TPH2, TRHDE, TRIM72, TRPC5, TUBA8, VIP, VWA7, WNT10B, ZNF831

Column: JCMM-28-e18392-s006.xlsx-corr_lnc_with_mRNA_dow_R_0_8-SILC1
Genes (5): ATCAY, DSCAML1, SHISA7, STMN4, TUBB4A

Column: JCMM-28-e18392-s006.xlsx-corr_lnc_with_mRNA_dow_R_0_8-LINC00507
Genes (86): AKAIN1, ANKRD34C, BHLHA9, C1QL3, CA7, CACNA1B, CACNG3, CALHM1, CALY, CDH9, CHRNA2, CLEC2L, CPNE9, CREG2, DLGAP2, DNAJC5G, EIF4E1B, EMX1, FADS6, GABRA1, GABRA6, GABRB2, GABRG2, GAD2, GALNTL6, GJD2, GLP2R, GNG3, GPR22, GPR26, GPR83, HCN1, HIPK4, HTR1E, HTR3B, HTR5A, KCNC2, KCNS2, KCNV1, KLK7, KRT222, LCN15, LRTM2, MAL2, MAS1, MCHR2, MICU3, MPP7, MPPED1, MTUS2, NAPB, NWD2, OPRM1, PABPC1L2B, PCP4L1, PPP4R4, PRMT8, PRSS3, PYDC1, RTN4RL1, RXFP1, RYR2, SDR16C5, SLC12A5, SLC26A8, SLC60A1, SLC6A7, SMIM43, SOHLH1, SOWAHB, SSTR3, SSTR4, STYK1, SULT4A1, SYCE1, TAFA2, TBR1, TCERG1L, TESPA1, TMEM132D, TPH2, TRHDE, UNC13C, VIP, WNT10B, WSCD2

Column: JCMM-28-e18392-s006.xlsx-corr_lnc_with_mRNA_dow_R_0_8-AL049775_1
Genes (171): ABCG8, AGBL1, ALOXE3, AMER3, ANKRD30B, ANKRD34C, ARHGAP44, ATOH7, ATP2B3, ATP8A2, B3GNT4, BHLHA9, C17orf107, C1QL3, C4orf50, CA7, CACNA1B, CACNA1I, CACNG3, CALHM1, CAMKK2, CARMIL2, CBLN2, CCDC85A, CCKBR, CDH9, CDKL5, CHRM2, CHRNA2, CIDEA, CNGB1, CNNM1, CPEB3, CPNE9, CREB3L3, CYP4X1, DDN, DLGAP2, DNAJC5G, DRD1, DRD5, EIF4E1B, EMX1, EPHA6, EPHA8, FADS6, FBXO40, FRMPD4, FSTL4, FSTL5, GABRA6, GABRG3, GALNTL6, GFOD1, GLP2R, GNG13, GNG3, GPR149, GPR21, GPR52, GPR6, GPR61, GPR78, GPR83, GRIN3A, GRM2, GRM4, HCN1, HIPK4, HOOK1, HRH3, HTR1A, HTR1E, HTR2C, HTR3B, HTR5A, HTR6, IL12RB2, KCNA4, KCNAB2, KCNB2, KCNG3, KCNH5, KCNJ12, KCNS2, KCNV1, KIAA0513, KIF12, KLHL1, KLHL34, KLK5, KLK7, KRT222, KRT31, LCN15, LRRC7, MAL2, MAPK9, MARCHF11, MAS1, MCHR2, MPP7, MPPED1, MTUS2, NAPB, NCDN, NEUROD6, NPBWR1, NPHS1, NSF, NWD2, OLFM3, OPRM1, PABPC1L2A, PABPC1L2B, PAK1, PNMA5, PNMA6F, PNPLA5, PPP3CB, PPP4R4, PRKCE, PROKR2, PTER, PTGER3, RASGRF2, RBFOX3, RTN4RL1, RXFP1, RYR2, SAMD12, SH2D5, SLC12A5, SLC22A10, SLC22A9, SLC26A8, SLC35F3, SLC6A7, SLC7A4, SMIM10L2B, SOHLH1, SOWAHB, SPATA31C1, SSTR3, SSTR4, STAR, STX1A, STXBP1, STXBP5, STYK1, SYCE1, SYT10, TAFA2, TCERG1L, TESPA1, TMEM132D, TMEM215, TMEM272, TMEM275, TPH2, TRHDE, TRIM72, TRPC5, TRPV6, TUBA8, UNC13C, VIP, VWA7, WNT10B, WSCD2, ZNF831

Column: JCMM-28-e18392-s006.xlsx-corr_lnc_with_mRNA_dow_R_0_8-HAR1A
Genes (31): CALHM1, CARMIL2, CBLN2, CDH9, CPNE9, EIF4E1B, FADS6, GPR83, HCN1, HIPK4, HRH3, HTR1E, HTR3B, HTR5A, KCNS2, KRT222, MATK, MCHR2, OPRM1, PNMA5, PPP3CB, PYDC1, RXFP1, SLC6A7, SOWAHB, SSTR3, SSTR4, STYK1, TCERG1L, WNT10B, WSCD2

Column: JCMM-28-e18392-s006.xlsx-corr_lnc_with_mRNA_dow_R_0_8-LINC01616
Genes (172): ABCG8, AGBL1, AKAIN1, ALOXE3, ANKRD30B, ANKRD34C, ARHGAP44, ATOH7, ATP2B3, ATP8A2, B3GNT4, BHLHA9, C1QL3, C4orf50, CA7, CACNA1B, CACNG3, CALHM1, CAMKK2, CARMIL2, CCKBR, CCSER1, CDH9, CHRNA2, CIDEA, CNGB1, CNNM1, CPEB3, CPNE9, CREB3L3, CRHR2, CYP4X1, DLGAP2, DNAJC5G, DRD1, DRD5, EIF4E1B, EMX1, EPHA6, EPHA8, EXD1, FADS6, FAM153A, FBXO40, FRMPD4, FSTL4, FSTL5, GABRA5, GABRA6, GABRG3, GALNTL6, GFOD1, GLP2R, GLS2, GNG13, GNG3, GOT1, GPR149, GPR21, GPR52, GPR6, GPR61, GPR78, GPR83, GRIN3A, GRM4, HCN1, HIPK4, HOOK1, HTR1A, HTR1E, HTR2C, HTR3B, HTR5A, IL12RB2, KCNA4, KCNB2, KCNG3, KCNH5, KCNS2, KCNV1, KIAA0513, KIF12, KLHL1, KLK5, KLK7, KRT222, KRT31, LCN15, LOXHD1, LRRC7, LRTM2, MAL2, MAPK9, MARCHF11, MAS1, MCHR2, MPP7, MPPED1, MSANTD1, MTUS2, MYADML2, NAPB, NCDN, NEUROD6, NPBWR1, NPHS1, NSF, NWD2, OPN4, OPRM1, PABPC1L2A, PABPC1L2B, PAK1, PNMA5, PNMA6F, PNMA8B, PNPLA5, PPP4R4, PRKCG, PROKR2, PRRT1, PTER, PYDC1, RASAL1, RASGRF2, RTN4RL1, RXFP1, RYR2, SAMD12, SDR16C5, SERTM1, SH2D5, SLC12A5, SLC22A10, SLC22A9, SLC26A8, SLC35F3, SLC38A8, SLC60A1, SLC6A7, SLC7A4, SMIM10L2B, SOHLH1, SOWAHB, SPATA31C1, SPMIP5, SSTR3, SSTR4, STAR, STYK1, SYCE1, SYT10, TACR3, TBR1, TCERG1L, TESPA1, TMEM132D, TMEM215, TMEM275, TNNT2, TPH2, TRHDE, TRIM72, TRPV6, TUBA8, VIP, VWA5B2, VWA7, WNT10B, WSCD2, ZNF831
